Paper: PMC7839246
Source: Rummagene, which extracts columns of genes from supplementary tables. Genes are given as human symbols even where the study used another organism, and not in the table's order.

Column: v1.xml-Table_3-Gene
Genes (12): GAPDH, NANOG, RGS5, KCNJ8, ETS1, PDGFRB, ABCC9, ACTA2, NGFR, TBX18, ZIC1, CSPG4
